Gene lists read by software from the paper's tables and supplementary files (Rummagene). Names were converted to human gene symbols, whatever the organism studied; row order is not kept.

Genes (12): SKA1 CCNB1 CENPF STMN1 LIMK2 TTK NEK2 KNTC1 BUB1 CCNA2 ECT2 UBD
Column: pone.0097739.s008.xlsx-Sheet1-Supplementary_Table_3_The_sequences_of_siRNAs_targeting_and_primers
Caption: **Table S3**  The sequence of siRNAs and primers for the 13 mitotic checkpoint genes. (XLSX)  Click here for additional data file

Genes (136): MDC1 ABL1 TPP2 SMC3 MAD2L2 BIRC5 CENPE SPC25 IK CKS1B CDH1 ANAPC7 SPDL1 PTTG1 TAOK1 CCNE1 CDCA5 KNL1 SEPTIN7 CDKN1B CDC20 ANAPC5 KNSTRN RHOA TP63 CDKN2A ERCC6L CDC25B ZW10 TEX14 LATS1 KIF11 CDC26 RAN ANAPC11 PLK1 SPAG5 ANAPC10 CCNA2 STMN1 CENPA BRAF ARR3 MAD1L1 ANAPC4 XPO1 CHFR USP44 CDC23 TTK PLK3 KNTC1 ATM CDK2 PKD1 LCMT1 CDC25C CSNK2A1 INCENP APC CHEK1 PTPA NDE1 MYC MOB1B TP73 UBE2C NEK6 MYCN CDC6 NDC80 STARD9 STIL SKA1 EGFR AURKB DYNLT3 ECT2 SGO1 ANAPC15 HASPIN CENPF CDKN1A TPR TERF1 PPP6C ZWINT MOB3B BUB1B MOB3C ERCC3 NEK2 EIF2AK2 SMC1A SKA2 BUB1 BRCA1 CDC14B DYNC1LI1 MYBL2 CENPO UBE2E1 MAPK1 BTRC TOPBP1 CDK5RAP2 ANAPC2 TP53 BUB3 PRPF4 ANAPC1 PSMG2 UBD MAD2L1BP PCID2 MAD2L1 UBE2D1 HRAS SNCG AKT1 LIMK2 KLHL22 CDC27 ILK KHDC3L CHEK2 CDC16 MAPK14 MCPH1 RB1 PLK2 AURKA CCNB1 CEP63 NUP153 CSNK2A2
Column: pone.0097739.s006.xls-137_selected_genes-Supplementary_Table_1_Known_genes_associated_with_mitotic_spindle_checkpoint
Caption: **Table S1**  137 mitotic spindle checkpoint genes. (XLS)  Click here for additional data file

Paper: PMC4048189
